Paper: PMC9029563
Gene lists read by software from the paper's tables and supplementary files (Rummagene). Names were converted to human gene symbols, whatever the organism studied; row order is not kept.

Column: cancers-14-01961.nxml--Member
Caption: further divided into eight subgroups: RAC, RHO, CDC42, RND, RHOD/F, RHOU/V, RHOBTB, and RHOH (**Table 1**)  Subgroup divisions for the 20 different members of the RHO GTPases in human cellsRAC1RAC2RAC3RHOGRHOARHOBRHOCCDC42RHOJ (TCL)RHOQ (TC10)RND1RND2RND3/RHOERHOHRHOBTB1RHOBTB2/DBCRHODRHOFRHOU(WRCH1)RHOV(CHP)
Genes (14): CDC42, RHOF, RHOH, RND2, RHOA, RAC2, RHOG, RAC3, RAC1, RHOD, RHOBTB1, RHOB, RND1, RHOC
